Gene lists read by software from the paper's tables and supplementary files (Rummagene). Names were converted to human gene symbols, whatever the organism studied; row order is not kept.

Genes (15): PBK, MAD2L1, FOXM1, BIRC5, CCNA2, RRM2, CCNB1, TOP2A, UBE2C, CDC6, CDK1, MKI67, CDC20, CCNB2, MELK
Column: Table_4.docx-0-A_GSE7390
Caption: Click here for additional data file

Paper: PMC10090471
